Paper: PMC5924652
Source: Rummagene, which extracts columns of genes from supplementary tables. Genes are given as human symbols even where the study used another organism, and not in the table's order.

Column: v1.xml-Table_2-Gene
Genes (7): SFN, YWHAB, YWHAE, YWHAG, YWHAH, YWHAQ, YWHAZ
